Paper: PMC12715955 (part 2 of 3)
Source: Rummagene, which extracts columns of genes from supplementary tables. Genes are given as human symbols even where the study used another organism, and not in the table's order.

Column: 11689_2025_9644_MOESM9_ESM.xlsx-F7-HGNC_symbol
Genes (1959): A3GALT2, AADACL3, AADACL4, ABCA4, ABCB10, ABCD3, ABL2, ACADM, ACBD3, ACBD6, ACKR1, ACOT11, ACOT7, ACP6, ACTA1, ACTL8, ACTN2, ACTRT2, ADAM15, ADAM30, ADAMTS4, ADAMTSL4, ADAR, ADCY10, ADGRB2, ADGRL2, ADGRL4, ADIPOR1, ADORA1, ADORA3, ADPRS, ADSS2, AGBL4, AGL, AGMAT, AGO1, AGO3, AGO4, AGT, AGTRAP, AHCTF1, AHCYL1, AHDC1, AIDA, AIM2, AIRIM, AJAP1, AK2, AK4, AK5, AKIRIN1, AKNAD1, AKR1A1, AKR7A2, AKR7A3, AKR7L, AKT3, ALDH4A1, ALDH9A1, ALG14, ALG6, ALPL, ALX3, AMIGO1, AMPD1, AMPD2, AMY1A, AMY1B, AMY1C, AMY2A, AMY2B, ANGEL2, ANGPTL1, ANGPTL3, ANGPTL7, ANKRD13C, ANKRD34A, ANKRD35, ANKRD45, ANP32E, ANXA9, AP4B1, APCS, APH1A, APOA2, APOBEC4, AQP10, ARF1, ARHGAP29, ARHGAP30, ARHGEF10L, ARHGEF11, ARHGEF16, ARHGEF19, ARHGEF2, ARID1A, ARID4B, ARL8A, ARMH1, ARNT, ARPC5, ARTN, ARV1, ASAP3, ASB17, ASCL5, ASH1L, ASPM, ASTN1, ATF3, ATF6, ATG4C, ATP13A2, ATP1A1, ATP1A2, ATP1A4, ATP1B1, ATP2B4, ATP5IF1, ATP5PB, ATP6V0B, ATP6V1G3, ATP8B2, ATPAF1, ATXN7L2, AUNIP, AVPR1B, AXDND1, AZIN2, B3GALNT2, B3GALT2, B4GALT2, B4GALT3, BARHL2, BATF3, BCAN, BCAR3, BCAS2, BCL10, BCL2L15, BCL9, BECN2, BEND5, BEST4, BGLAP, BLACAT1, BLZF1, BMP8A, BMP8B, BNIPL, BOLA1, BPNT1, BRDT, BRINP2, BRINP3, BROX, BSDC1, BSND, BTBD19, BTBD8, BTF3L4, BTG2, C1QA, C1QB, C1QC, C1orf105, C1orf115, C1orf116, C1orf122, C1orf141, C1orf146, C1orf162, C1orf167, C1orf174, C1orf185, C1orf198, C1orf202, C1orf21, C1orf210, C1orf216, C1orf226, C1orf232, C1orf35, C1orf50, C1orf52, C1orf53, C1orf54, C1orf56, C1orf74, C1orf87, C1orf94, C2CD4D, C4BPA, C4BPB, C8A, C8B, CA14, CA6, CACHD1, CACNA1E, CACNA1S, CACYBP, CADM3, CAMK1G, CAMK2N1, CAMSAP2, CAMTA1, CAP1, CAPN2, CAPN8, CAPN9, CAPZA1, CAPZB, CASP9, CASQ1, CASQ2, CASZ1, CATSPER4, CATSPERE, CC2D1B, CCDC163, CCDC17, CCDC18, CCDC181, CCDC185, CCDC190, CCDC24, CCDC27, CCDC28B, CCDC30, CCN1, CCSAP, CCT3, CD101, CD160, CD164L2, CD1A, CD1B, CD1C, CD1D, CD1E, CD2, CD244, CD247, CD34, CD46, CD48, CD52, CD53, CD55, CD58, CD5L, CD84, CDA, CDC14A, CDC20, CDC42, CDC42BPA, CDC42SE1, CDC7, CDC73, CDCA8, CDCP2, CDK18, CDKN2C, CELA2A, CELA2B, CELA3A, CELA3B, CELF3, CELSR2, CENPF, CENPL, CENPS, CENPS-CORT, CEP104, CEP170, CEP350, CEP85, CEPT1, CERS2, CFAP107, CFAP126, CFAP141, CFAP144, CFAP276, CFAP45, CFAP57, CFH, CFHR1, CFHR2, CFHR3, CFHR4, CFHR5, CGN, CHD1L, CHD5, CHI3L1, CHI3L2, CHIA, CHIT1, CHML, CHRM3, CHRNB2, CHTOP, CIART, CIMAP2, CIMAP3, CIROZ, CITED4, CKS1B, CLCA1, CLCA2, CLCA4, CLCC1, CLCN6, CLCNKA, CLCNKB, CLDN19, CLEC20A, CLIC4, CLK2, CLSPN, CLSTN1, CMPK1, CNIH3, CNIH4, CNKSR1, CNN3, CNR2, CNST, CNTN2, COA6, COA7, COG2, COL11A1, COL16A1, COL24A1, COL8A2, COL9A2, COLGALT2, COP1, COPA, COQ8A, CORT, COX20, CPLANE2, CPT2, CR1, CR1L, CR2, CRABP2, CRB1, CRCT1, CREB3L4, CREG1, CRNN, CROCC, CRP, CRTC2, CRYBG2, CRYZ, CRYZL2P-SEC16B, CSDE1, CSF1, CSF3R, CSMD2, CSRP1, CTBS, CTH, CTNNBIP1, CTPS1, CTRC, CTSE, CTSK, CTSS, CTTNBP2NL, CTXND2, CYB561D1, CYB5R1, CYB5R5, CYP2J2, CYP4A11, CYP4A22, CYP4B1, CYP4X1, CYP4Z1, CZIB, DAB1, DAP3, DARS2, DBT, DCAF6, DCAF8, DCDC2B, DCLRE1B, DCST1, DCST2, DDAH1, DDI2, DDOST, DDR2, DDX20, DDX59, DEDD, DEGS1, DENND1B, DENND2C, DENND2D, DENND4B, DEPDC1, DESI2, DFFA, DFFB, DHCR24, DHDDS, DHRS3, DHX9, DIO1, DIPK1A, DIRAS3, DISC1, DISP1, DISP3, DLGAP3, DMAP1, DMBX1, DMRTA2, DMRTB1, DNAH14, DNAI3, DNAI4, DNAJB4, DNAJC11, DNAJC16, DNAJC6, DNAJC8, DNALI1, DNASE2B, DNM3, DNTTIP2, DOCK7, DPH2, DPH5, DPM3, DPT, DPYD, DR1, DRAM2, DRAXIN, DRC8, DSTYK, DTL, DUSP10, DUSP12, DUSP23, DYNLT4, DYNLT5, DYRK3, E2F2, EBNA1BP2, ECE1, ECHDC2, ECM1, EDARADD, EDEM3, EDN2, EEIG2, EFCAB14, EFCAB7, EFHD2, EFNA1, EFNA3, EFNA4, EGLN1, EIF2B3, EIF2D, EIF3I, EIF4G3, ELAPOR1, ELAVL4, ELF3, ELK4, ELOA, ELOVL1, EMC1, ENAH, ENO1, ENSA, ENTREP3, EPB41, EPHA10, EPHA2, EPHA8, EPHB2, EPHX1, EPHX4, EPRS1, EPS15, EPS8L3, ERI3, ERICH3, ERMAP, ERO1B, ERRFI1, ESPN, ESRRG, ETNK2, ETV3, ETV3L, EVA1B, EVI5, EXO1, EXO5, EXOC8, EXOSC10, EXTL1, EXTL2, EYA3, F11R, F13B, F3, F5, FAAH, FABP3, FAF1, FAM110D, FAM131C, FAM151A, FAM163A, FAM167B, FAM177B, FAM20B, FAM229A, FAM43B, FAM76A, FAM78B, FAM89A, FASLG, FBLIM1, FBXO2, FBXO28, FBXO42, FBXO44, FBXO6, FCAMR, FCER1A, FCER1G, FCGR1A, FCGR2A, FCGR2B, FCGR2C, FCGR3A, FCGR3B, FCMR, FCN3, FCRL1, FCRL2, FCRL3, FCRL4, FCRL5, FCRL6, FCRLA, FCRLB, FDPS, FGGY, FGR, FH, FHAD1, FHL3, FIRRM, FLAD1, FLG, FLG2, FLVCR1, FMN2, FMO1, FMO2, FMO3, FMO4, FMO5, FMOD, FNBP1L, FNDC5, FNDC7, FOXD2, FOXD3, FOXE3, FOXJ3, FOXO6, FPGT, FPGT-TNNI3K, FRRS1, FSAF1, FUBP1, FUCA1, FYB2, G0S2, GABPB2, GADD45A, GALE, GALNT2, GARIN4, GATAD2B, GBA1, GBP1, GBP2, GBP3, GBP4, GBP5, GBP6, GBP7, GCLM, GCSAML, GDAP2, GFI1, GGPS1, GIPC2, GJA4, GJA5, GJA8, GJA9, GJB3, GJB4, GJB5, GJC2, GLIS1, GLMN, GLMP, GLRX2, GLUL, GMEB1, GNAI3, GNAT2, GNG12, GNG4, GNG5, GNL2, GNPAT, GOLPH3L, GOLT1A, GON4L, GORAB, GPA33, GPATCH2, GPATCH3, GPATCH4, GPBP1L1, GPHRA, GPHRB, GPN2, GPR137B, GPR153, GPR157, GPR161, GPR25, GPR3, GPR37L1, GPR52, GPR61, GPR88, GPSM2, GPX7, GREM2, GRHL3, GRIK3, GSTM1, GSTM2, GSTM3, GSTM4, GSTM5, GTF2B, GUCA2A, GUCA2B, GUK1, H2AC18, H2AC19, H2AC20, H2AC21, H2AC25, H2BC18, H2BC21, H2BC26, H3-3A, H3-4, H3-7, H3C13, H3C14, H3C15, H4C14, H4C15, H6PD, HAO2, HAPLN2, HAX1, HCN3, HCRTR1, HDAC1, HDGF, HEATR1, HECTD3, HENMT1, HES2, HES3, HES5, HEYL, HFM1, HHAT, HHIPL2, HIPK1, HIVEP3, HJV, HLX, HMCN1, HMGB4, HMGCL, HMGCS2, HMGN2, HNRNPCL1, HNRNPCL2, HNRNPCL3, HNRNPCL4, HNRNPR, HNRNPU, HOOK1, HORMAD1, HP1BP3, HPCA, HPCAL4, HPDL, HRNR, HS2ST1, HSD11B1, HSD17B7, HSD3B1, HSD3B2, HSPA6, HSPB7, HSPG2, HTR1D, HTR6, HYDIN, HYI, IARS2, IBA57, ICMT, ID3, IER5, IFFO2, IFI16, IFI44, IFI44L, IFI6, IFNLR1, IFT25, IGFN1, IGSF21, IGSF3, IGSF8, IGSF9, IKBKE, IL10, IL12RB2, IL19, IL20, IL22RA1, IL23R, IL24, IL6R, ILDR2, ILF2, INAVA, INKA2, INPP5B, INSL5, INSRR, INTS3, INTS7, IPO13, IPO9, IQCC, IQGAP3, IRF2BP2, IRF6, ISG20L2, ITGA10, ITGB3BP, ITLN1, ITLN2, ITPKB, IVL, IVNS1ABP, JAK1, JMJD4, JTB, JUN, KANK4, KAZN, KCNA10, KCNA2, KCNA3, KCNAB2, KCNC4, KCND3, KCNH1, KCNJ10, KCNJ9, KCNK1, KCNK2, KCNN3, KCNQ4, KCNT2, KCTD3, KDF1, KDM1A, KDM4A, KDM5B, KHDC4, KHDRBS1, KIAA0040, KIAA0319L, KIAA1614, KIAA2013, KIF14, KIF17, KIF1B, KIF21B, KIF26B, KIF2C, KIFAP3, KIRREL1, KISS1, KLF17, KLF18, KLHDC7A, KLHDC8A, KLHDC9, KLHL12, KLHL20, KLHL21, KLHL27, KMO, KNCN, KPLCE, KPNA6, KPRP, KRTCAP2, KTI12, KYAT3, L1TD1, LACTBL1, LAD1, LAMB3, LAMC1, LAMC2, LAMTOR2, LAMTOR5, LAPTM5, LAX1, LBR, LCE1A, LCE1B, LCE1C, LCE1D, LCE1E, LCE1F, LCE2A, LCE2B, LCE2C, LCE2D, LCE3A, LCE3B, LCE3C, LCE3D, LCE3E, LCE4A, LCE5A, LCE6A, LCE7A, LCK, LDLRAD1, LDLRAD2, LDLRAP1, LEFTY1, LEFTY2, LELP1, LEMD1, LENEP, LEPR, LEPROT, LGALS8, LGR6, LHX4, LHX8, LHX9, LIN28A, LIN9, LINC02798, LINGO4, LIX1L, LMNA, LMO4, LMOD1, LMX1A, LORICRIN, LPAR3, LPGAT1, LRIF1, LRIG2, LRP8, LRRC38, LRRC39, LRRC40, LRRC41, LRRC42, LRRC47, LRRC52, LRRC53, LRRC7, LRRC71, LRRC8B, LRRC8C, LRRC8D, LRRIQ3, LRRN2, LSM10, LTAP1, LURAP1, LUZP1, LY9, LYPD8, LYPLA2, LYPLAL1, LYSMD1, LYST, LZIC, MAB21L3, MACF1, MACO1, MAD2L2, MAEL, MAGI3, MAGOH, MAN1A2, MAN1C1, MANEAL, MAP10, MAP1LC3C, MAP3K21, MAP3K6, MAP7D1, MAPKAPK2, MARCKSL1, MARK1, MASP2, MAST2, MATN1, MCL1, MCOLN2, MCOLN3, MDM4, MEAF6, MECR, MED18, MED8, MEF2D, MEGF6, METTL13, METTL18, METTL25B, MEX3A, MFAP2, MFN2, MFSD2A, MGST3, MIA3, MICOS10, MICOS10-NBL1, MIER1, MIGA1, MIIP, MINDY1, MIXL1, MKNK1, MLLT11, MMACHC, MMEL1, MNDA, MNMIP1, MOB3C, MORN1, MOV10, MPC2, MPL, MPZ, MPZL1, MR1, MROH7, MROH9, MRPL24, MRPL37, MRPL55, MRPL9, MRPS14, MRPS15, MRPS21, MRTO4, MSH4, MSTO1, MT1HL1, MTARC1, MTARC2, MTF1, MTF2, MTFR1L, MTHFR, MTMR11, MTOR, MTR, MTX1, MUC1, MUL1, MUTYH, MYBPH, MYBPHL, MYCBP, MYCL, MYOC, MYOCOS, MYOG, MYOM3, MYSM1, NASP, NAV1, NAXE, NBL1, NBPF1, NBPF10, NBPF11, NBPF12, NBPF14, NBPF15, NBPF19, NBPF20, NBPF26, NBPF3, NBPF4, NBPF6, NBPF8, NBPF9, NCDN, NCF2, NCMAP, NCSTN, NDC1, NDUFS2, NDUFS5, NECAP2, NECTIN4, NEGR1, NEK2, NEK7, NENF, NES, NEXN, NFASC, NFIA, NFYC, NGF, NHLH1, NHLH2, NHSL3, NIBAN1, NID1, NIPAL3, NIT1, NKAIN1, NLRP3, NME7, NMNAT1, NMNAT2, NOL9, NOS1AP, NOTCH2, NOTCH2NLA, NOTCH2NLB, NOTCH2NLC, NOTCH2NLR, NPHP4, NPHS2, NPL, NPPA, NPPB, NPR1, NR0B2, NR1I3, NR5A2, NRAS, NRDC, NSL1, NSUN4, NT5C1A, NTMT2, NTNG1, NTPCR, NTRK1, NUAK2, NUCKS1, NUDC, NUDT17, NUDT4B, NUF2, NUP133, NUP210L, NUTF2P4, NVL, OAZ3, OBSCN, ODF2L, ODR4, OLFM3, OLFML2B, OLFML3, OMA1, OPN3, OPRD1, OPTC, OR10J1, OR10J4, OR10J5, OR10K1, OR10K2, OR10R2, OR10T2, OR10X1, OR10Z1, OR11L1, OR13G1, OR14A16, OR14A2, OR14C36, OR14I1, OR14K1, OR14L1, OR1C1, OR2AJ1, OR2AK2, OR2B11, OR2C3, OR2G2, OR2G3, OR2G6, OR2L13, OR2L2, OR2L3, OR2L5, OR2L8, OR2M2, OR2M3, OR2M4, OR2M5, OR2M7, OR2T1, OR2T10, OR2T11, OR2T12, OR2T2, OR2T27, OR2T29, OR2T3, OR2T33, OR2T34, OR2T35, OR2T4, OR2T5, OR2T6, OR2T7, OR2T8, OR2W3, OR6F1, OR6K2, OR6K3, OR6K6, OR6N1, OR6N2, OR6P1, OR6Y1, OR9H1, ORC1, OSBPL9, OSCP1, OSTCP2, OTUD3, OTUD7B, OVGP1, OXCT2, P3H1, P3R3URF, P3R3URF-PIK3R3, PABPC4, PACC1, PADI1, PADI2, PADI3, PADI4, PADI6, PAFAH2, PALMD, PANK4, PAPPA2, PAQR6, PAQR7, PARK7, PARP1, PARS2, PATJ, PAX7, PBX1, PBXIP1, PCNX2, PCP4L1, PCSK9, PDC, PDE4B, PDE4DIP, PDIK1L, PDPN, PDZK1, PDZK1IP1, PEA15, PEAR1, PEF1, PER3, PEX10, PEX11B, PEX14, PEX19, PFDN2, PFKFB2, PGBD2, PGBD5, PGD, PGLYRP3, PGLYRP4, PGM1, PHACTR4, PHC2, PHF13, PHGDH, PHLDA3, PHTF1, PI4KB, PIAS3, PIGC, PIGK, PIGM, PIGR, PIGV, PIK3C2B, PIK3CD, PIK3R3, PINK1, PIP5K1A, PITHD1, PKLR, PKN2, PKP1, PLA2G2A, PLA2G2C, PLA2G2D, PLA2G2E, PLA2G2F, PLA2G4A, PLA2G5, PLCH2, PLD5, PLEKHA6, PLEKHG5, PLEKHM2, PLEKHO1, PLK3, PLOD1, PLPP3, PLPPR4, PLPPR5, PLXNA2, PM20D1, PMF1, PMF1-BGLAP, PMVK, PNRC2, PODN, POGK, POGZ, POLR3C, POLR3GL, POMGNT1, POU2F1, POU3F1, POU5F1B, PPCS, PPFIA4, PPIAL4A, PPIAL4C, PPIAL4D, PPIAL4E, PPIAL4F, PPIAL4G, PPIAL4H, PPIE, PPIH, PPM1J, PPOX, PPP1R12B, PPP1R15B, PPP1R8, PPP2R5A, PPT1, PRAMEF1, PRAMEF10, PRAMEF11, PRAMEF12, PRAMEF13, PRAMEF14, PRAMEF15, PRAMEF17, PRAMEF18, PRAMEF19, PRAMEF2, PRAMEF20, PRAMEF25, PRAMEF26, PRAMEF27, PRAMEF33, PRAMEF4, PRAMEF5, PRAMEF6, PRAMEF7, PRAMEF8, PRAMEF9, PRCC, PRDM16, PRDM2, PRDX1, PRDX6, PRELP, PRG4, PRKAA2, PRKAB2, PRKACB, PRMT6, PROK1, PROX1, PRPF3, PRPF38A, PRPF38B, PRR9, PRRC2C, PRRX1, PRSS38, PRUNE1, PRXL2B, PSEN2, PSMA5, PSMB2, PSMB4, PSMD4, PSRC1, PTAFR, PTBP2, PTCH2, PTGER3, PTGFR, PTGFRN, PTGS2, PTP4A2, PTPN14, PTPN22, PTPN7, PTPRC, PTPRF, PTPRU, PUM1, PYCR2, PYDC5, PYGO2, PYHIN1, QSOX1, RAB13, RAB25, RAB29, RAB3B, RAB3GAP2, RAB42, RAB4A, RAB7B, RABGAP1L, RABGGTB, RABIF, RAD54L, RALGPS2, RAP1A, RAP1GAP, RASAL2, RASSF5, RAVER2, RBBP4, RBBP5, RBM15, RBM34, RBM8A, RBMXL1, RBP7, RC3H1, RCAN3, RCC1, RCC2, RCOR3, RCSD1, RD3, REG4, REN, RER1, RERE, RFX5, RGL1, RGS1, RGS13, RGS16, RGS18, RGS2, RGS21, RGS4, RGS5, RGS7, RGS8, RGSL1, RHBDL2, RHBG, RHCE, RHD, RHEX, RHOC, RHOU, RIIAD1, RIMKLA, RIMS3, RIT1, RLF, RNASEL, RNF11, RNF115, RNF186, RNF187, RNF19B, RNF2, RNF207, RNF220, RNPC3, RNPEP, RO60, ROR1, RORC, RPA2, RPAP2, RPE65, RPF1, RPL11, RPL22, RPL5, RPRD2, RPS27, RPS6KA1, RPS6KC1, RPS8, RPTN, RRAGC, RRP15, RSBN1, RSPO1, RSRP1, RTCA, RUMY1, RUMY2, RUMY3, RUMY4, RUNX3, RUSC1, RWDD3, RXFP4, RXRG, RYR2, S100A1, S100A10, S100A11, S100A12, S100A13, S100A14, S100A16, S100A2, S100A3, S100A4, S100A5, S100A6, S100A7, S100A7A, S100A8, S100A9, S100PBP, S1PR1, SAMD13, SARS1, SASS6, SCAMP3, SCCPDH, SCMH1, SCNM1, SCP2, SCYL3, SDC3, SDCCAG8, SDE2, SDHB, SDHC, SEC16B, SEC22B, SELE, SELENBP1, SELENOF, SELENON, SELL, SELP, SEMA4A, SEMA6C, SERBP1, SERINC2, SERPINC1, SERTAD4, SESN2, SETDB1, SETSIP, SF3A3, SF3B4, SFN, SFPQ, SFT2D2, SGIP1, SH2D1B, SH2D2A, SH2D5, SH3BGRL3, SH3BP5L, SH3GLB1, SHC1, SHCBP1L, SHE, SHISA4, SHISAL2A, SIKE1, SIPA1L2, SLAMF1, SLAMF6, SLAMF7, SLAMF8, SLAMF9, SLC16A1, SLC16A4, SLC19A2, SLC1A7, SLC22A15, SLC25A24, SLC25A33, SLC25A34, SLC25A44, SLC26A9, SLC27A3, SLC2A1, SLC2A5, SLC2A7, SLC30A1, SLC30A10, SLC30A2, SLC30A7, SLC35A3, SLC35D1, SLC35F3, SLC39A1, SLC41A1, SLC44A3, SLC44A5, SLC45A1, SLC45A3, SLC50A1, SLC5A9, SLC60A1, SLC66A1, SLC6A17, SLC6A9, SLC71A1, SLC9A1, SLC9C2, SLFNL1, SMAP2, SMCP, SMG5, SMG7, SMIM1, SMIM12, SMIM42, SMPDL3B, SMYD2, SMYD3, SNAP47, SNAPIN, SNIP1, SNRNP40, SNRPE, SNX27, SNX7, SOAT1, SORT1, SOX13, SPAG17, SPATA1, SPATA17, SPATA21, SPATA45, SPATA46, SPATA6, SPEN, SPMIP3, SPOCD1, SPRR1A, SPRR1B, SPRR2A, SPRR2B, SPRR2D, SPRR2E, SPRR2F, SPRR2G, SPRR3, SPRR4, SPRR5, SPRTN, SPSB1, SPTA1, SRARP, SRGAP2, SRGAP2B, SRGAP2C, SRM, SRP9, SRRM1, SRSF10, SRSF11, SRSF4, SSBP3, SSR2, SSX2IP, ST3GAL3, ST6GALNAC3, ST6GALNAC5, ST7L, STIL, STK40, STMN1, STPG1, STRIP1, STUM, STX12, STX6, STXBP3, STYXL2, SUCO, SUSD4, SV2A, SVBP, SWT1, SYCP1, SYDE2, SYF2, SYNC, SYPL2, SYT11, SYT14, SYT2, SYT6, SYTL1, SZRD1, SZT2, TACSTD2, TADA1, TAF12, TAF13, TAF1A, TAF5L, TAFA3, TAGLN2, TAL1, TARBP1, TARDBP, TARS2, TAS1R1, TAS1R2, TATDN3, TBCE, TBX15, TBX19, TCEA3, TCEANC2, TCHH, TCHHL1, TDRD10, TDRD5, TDRKH, TEDDM1, TEKT2, TENT5B, TENT5C, TESK2, TEX35, TEX38, TEX46, TEX50, TFAP2E, TFB2M, TGFB2, TGFBR3, THAP3, THBS3, THEM4, THEM5, THEMIS2, THRAP3, TIE1, TIMM17A, TINAGL1, TIPE2, TIPRL, TLCD4, TLCD4-RWDD3, TLR5, TM2D1, TMCC2, TMCO1, TMCO2, TMCO4, TMED5, TMEM125, TMEM167B, TMEM183A, TMEM200B, TMEM201, TMEM222, TMEM234, TMEM269, TMEM275, TMEM35B, TMEM39B, TMEM50A, TMEM51, TMEM53, TMEM54, TMEM59, TMEM61, TMEM63A, TMEM69, TMEM79, TMEM81, TMEM82, TMEM9, TMIGD3, TMOD4, TNFRSF14, TNFRSF1B, TNFRSF25, TNFRSF8, TNFRSF9, TNFSF18, TNFSF4, TNN, TNNI1, TNNI3K, TNNT2, TNR, TOE1, TOMM20, TOMM40L, TOR1AIP1, TOR1AIP2, TOR3A, TP53BP2, TP73, TPM3, TPR, TPRG1L, TRABD2B, TRAF3IP3, TRAF5, TRAPPC3, TRIM11, TRIM17, TRIM33, TRIM45, TRIM46, TRIM58, TRIM62, TRIM63, TRIM67, TRIT1, TRMT13, TRMT1L, TRNAU1AP, TRNP1, TSACC, TSEN15, TSHB, TSLIG1, TSNAX, TSPAN1, TSPAN2, TSSK3, TSTD1, TTC13, TTC22, TTC24, TTC34, TTC39A, TTC4, TTF2, TTLL7, TUFT1, TUT4, TXLNA, TXNDC12, TXNIP, TYW3, UAP1, UBAP2L, UBE2Q1, UBE2T, UBE2U, UBE4B, UBIAD1, UBL4B, UBQLN4, UBR4, UBXN10, UBXN11, UCHL5, UCK2, UFC1, UHMK1, UQCRH, UQCRHL, URB2, UROD, USF1, USH2A, USP1, USP21, USP24, USP33, USP48, UTP11, UTP25, UTS2, VAMP3, VAMP4, VANGL1, VANGL2, VASH2, VAV3, VCAM1, VHLL, VN1R5, VPS13D, VPS45, VPS72, VSIG8, VTCN1, VWA5B1, WARS2, WASF2, WDR26, WDR3, WDR47, WDR64, WDR77, WDTC1, WLS, WNT2B, WNT3A, WNT4, WNT9A, WRAP73, XCL1, XCL2, XKR8, XPR1, YARS1, YBX1, YIPF1, YOD1, YRDC, YTHDF2, YY1AP1, ZBED6, ZBTB17, ZBTB18, ZBTB37, ZBTB40, ZBTB41, ZBTB48, ZBTB7B, ZBTB8A, ZBTB8B, ZC3H11A, ZC3H11B, ZC3H12A, ZCCHC17, ZDHHC18, ZFP69, ZFP69B, ZFYVE9, ZMPSTE24, ZMYM1, ZMYM4, ZMYM6, ZMYND12, ZNF124, ZNF281, ZNF326, ZNF362, ZNF436, ZNF496, ZNF593, ZNF593OS, ZNF644, ZNF648, ZNF669, ZNF670, ZNF672, ZNF678, ZNF683, ZNF684, ZNF687, ZNF691, ZNF692, ZNF695, ZNF697, ZNHIT6, ZP4, ZRANB2, ZSCAN20, ZSWIM5, ZYG11A, ZYG11B, ZZZ3

Column: 11689_2025_9644_MOESM9_ESM.xlsx-F13-HGNC_symbol
Genes (487): ABCA1, ABCA2, ABITRAM, ABL1, ABO, ACTL7A, ACTL7B, ADAMTS13, ADAMTSL2, ADGRD2, AGPAT2, AGTPBP1, AIF1L, AJM1, AK1, AK8, AKNA, ALAD, ALDOB, ALG2, AMBP, ANAPC2, ANGPTL2, ANKS6, ANP32B, AOPEP, ARPC5L, ARRDC1, ASB6, ASPN, ASS1, ASTN2, ATP6V1G1, AUH, B3GALT9, BAAT, BARHL1, BARX1, BBLN, BICD2, BRD3, BRD3OS, BRINP1, BSPRY, C5, C8G, C9orf152, C9orf153, C9orf43, C9orf50, C9orf78, CACFD1, CACNA1B, CAMSAP1, CARD19, CARD9, CAVIN4, CCDC180, CCDC183, CCDC187, CDC14B, CDC26, CDK20, CDK5RAP2, CDK9, CEL, CENPP, CERCAM, CFAP157, CFAP77, CIMIP2A, CIZ1, CKS2, CLIC3, CNTRL, COL15A1, COL27A1, COL5A1, COQ4, CORO2A, CRAT, CRB2, CTNNAL1, CTSL, CTSV, CYLC2, CYSRT1, DAB2IP, DAPK1, DBH, DDX31, DENND1A, DIPK1B, DIRAS2, DNAJC25, DNAJC25-GNG10, DNLZ, DNM1, DOLK, DOLPP1, DPH7, DPM2, DPP7, DYNC2I2, ECM2, ECPAS, EDF1, EEIG1, EGFL7, EHMT1, ELP1, ENDOG, ENG, ENTPD2, ENTPD8, ENTR1, EPB41L4B, ERCC6L2, ERP44, EXD3, EXOSC2, FAM120A, FAM120AOS, FAM163B, FAM78A, FANCC, FBP1, FBP2, FBXW2, FBXW5, FCN1, FCN2, FGD3, FIBCD1, FKBP15, FKTN, FNBP1, FOXE1, FPGS, FRMD3, FRRS1L, FSD1L, FUBP3, FUT7, GABBR2, GADD45G, GALNT12, GAPVD1, GARNL3, GAS1, GBGT1, GFI1B, GGTA1, GKAP1, GLE1, GLT6D1, GNG10, GOLGA1, GOLGA2, GOLM1, GPR107, GPR21, GPSM1, GRIN1, GRIN3A, GSN, GTF3C4, GTF3C5, HABP4, HDHD3, HEMGN, HMCN2, HNRNPK, HSD17B3, HSDL2, HSPA5, IARS1, IDNK, IER5L, INIP, INPP5E, INVS, IPPK, ISCA1, KCNT1, KIAA1958, KIF12, KIF27, KLF4, KYAT1, LAMC3, LCN1, LCN10, LCN12, LCN15, LCN2, LCN6, LCN8, LCN9, LCNL1, LHX2, LHX3, LHX6, LMX1B, LPAR1, LRRC26, LRRC8A, LRSAM1, MAMDC4, MAN1B1, MAPKAP1, MED22, MED27, MEGF9, MIGA2, MORN5, MRPL41, MRPL50, MRPS2, MRRF, MSANTD3, MSANTD3-TMEFF1, MUSK, MVB12B, MYMK, NAA35, NACC2, NAIF1, NANS, NCBP1, NCS1, NDOR1, NDUFA8, NEK6, NELFB, NFIL3, NIBAN2, NINJ1, NIPSNAP3A, NIPSNAP3B, NOL8, NOTCH1, NOXA1, NPDC1, NR4A3, NR5A1, NR6A1, NRARP, NSMF, NTMT1, NTNG2, NTRK2, NUP188, NUP214, NUTM2F, NUTM2G, NXNL2, OBP2A, OBP2B, ODF2, OGN, OLFM1, OLFML2A, OMD, OR13C2, OR13C3, OR13C4, OR13C5, OR13C8, OR13C9, OR13D1, OR13F1, OR1B1, OR1J1, OR1J2, OR1J4, OR1K1, OR1L1, OR1L3, OR1L4, OR1L6, OR1L8, OR1N1, OR1N2, OR1Q1, OR2K2, OR5C1, ORM1, ORM2, PAEP, PALM2AKAP2, PAPPA, PAXX, PBX3, PDCL, PGAP4, PHF19, PHF2, PHPT1, PHYHD1, PIERCE1, PIP5KL1, PKN3, PLPP7, PLPPR1, PMPCA, PNPLA7, POLE3, POMT1, PPP1R26, PPP3R2, PPP6C, PRDM12, PRPF4, PRRC2B, PRRT1B, PRRX2, PRXL2C, PSMB7, PSMD5, PTBP3, PTCH1, PTGDS, PTGES, PTGES2, PTGR1, PTGS1, PTPA, PTPDC1, PTPN3, PTRH1, QNG1, QRFP, QSOX2, RAB14, RABEPK, RABGAP1, RABL6, RAD23B, RALGDS, RALGPS1, RAPGEF1, RASEF, RBM18, RC3H2, REXO4, RGS3, RMI1, RNF183, RNF20, RNF208, RNF224, ROR2, RPL12, RPL35, RPL7A, RXRA, S1PR3, SAPCD2, SARDH, SCAI, SEC16A, SEC61B, SECISBP2, SEMA4D, SET, SETX, SH2D3C, SH3GLB2, SHC3, SHOC1, SLC25A25, SLC27A4, SLC28A3, SLC2A6, SLC2A8, SLC31A1, SLC31A2, SLC34A3, SLC35D2, SLC44A1, SLC46A2, SLC71A2, SMC2, SNAPC4, SNX30, SOHLH1, SPACA9, SPATA31C1, SPATA31C2, SPATA31E1, SPIN1, SPOUT1, SPTAN1, SPTLC1, SSNA1, ST6GALNAC4, ST6GALNAC6, STKLD1, STOM, STPG3, STRBP, STX17, STXBP1, SURF1, SURF2, SURF4, SURF6, SUSD1, SUSD3, SVEP1, SWI5, SYK, TAL2, TBC1D13, TBC1D2, TDRD7, TEX10, TEX48, TEX53, TGFBR1, TLR4, TMEFF1, TMEM141, TMEM203, TMEM210, TMEM245, TMEM250, TMEM268, TMEM38B, TMOD1, TNC, TNFSF15, TNFSF8, TOR1A, TOR1B, TOR2A, TOR4A, TPRN, TRAF1, TRAF2, TRIM14, TRIM32, TRMO, TRUB2, TSC1, TSTD2, TTC16, TTF1, TTLL11, TUBB4B, TUT7, TXN, TXNDC8, UAP1L1, UBAC1, UBQLN1, UCK1, UGCG, URM1, USP20, VAV2, WDR31, WDR38, WDR5, WHRN, WNK2, XPA, ZBTB26, ZBTB34, ZBTB43, ZBTB6, ZDHHC12, ZER1, ZFP37, ZMYND19, ZNF169, ZNF189, ZNF367, ZNF462, ZNF483, ZNF484, ZNF510, ZNF618, ZNF782, ZNF79, ZNF883

Column: 11689_2025_9644_MOESM9_ESM.xlsx-F19-HGNC_symbol
Genes (277): AASDHPPT, ABCG4, ACAD8, ACAT1, ACRV1, ADAMTS15, ADAMTS8, ALG9, ALKBH8, ANGPTL5, ANKK1, APLP2, APOA1, APOA4, APOA5, APOC3, ARCN1, ARHGAP20, ARHGAP32, ARHGAP42, ARHGEF12, ATM, ATP5MG, B3GAT1, BACE1, BARX2, BCL9L, BCO2, BIRC2, BIRC3, BLID, BSX, BTG4, BUD13, C11orf52, C11orf65, C11orf71, C11orf87, C1QTNF5, C2CD2L, CADM1, CARD16, CARD18, CASP1, CASP12, CASP4, CASP5, CBL, CCDC15, CD3D, CD3E, CD3G, CDON, CENATAC, CEP126, CEP164, CFAP300, CFAP68, CHEK1, CLDN25, CLMP, CNTN5, CRTAM, CRYAB, CUL5, CWF19L2, CXCR5, DCPS, DCUN1D5, DDI1, DDX10, DDX25, DDX6, DIXDC1, DLAT, DPAGT1, DRC12, DRD2, DSCAML1, DYNC2H1, EI24, ELMOD1, ESAM, ETS1, EXPH5, FDX1, FDXACB1, FEZ1, FLI1, FOXR1, FOXRED1, FXYD2, FXYD6, FXYD6-FXYD2, FYRD1, GLB1L2, GLB1L3, GRAMD1B, GRIA4, GRIK4, GUCY1A2, H2AX, HEPACAM, HEPN1, HINFP, HMBS, HOATZ, HSPA8, HSPB2, HTR3A, HTR3B, HYLS1, HYOU1, IFT46, IGSF9B, IL10RA, IL18, JAM3, JAML, JHY, KBTBD3, KCNJ1, KCNJ5, KIRREL3, KMT2A, LAYN, MCAM, MFRP, MMP1, MMP10, MMP12, MMP13, MMP20, MMP27, MMP3, MMP7, MMP8, MPZL2, MPZL3, MSANTD2, MSANTD4, NCAM1, NCAPD3, NECTIN1, NFRKB, NHERF4, NKAPD1, NLRX1, NNMT, NPAT, NRGN, NTM, NXPE1, NXPE2, NXPE4, OAF, OPCML, OR10D3, OR10G4, OR10G6, OR10G7, OR10G8, OR10G9, OR10S1, OR4D5, OR6M1, OR6T1, OR6X1, OR8A1, OR8B12, OR8B2, OR8B3, OR8B4, OR8B8, OR8D1, OR8D2, OR8D4, OR8G1, OR8G3, OR8G5, PAFAH1B2, PANX3, PATE1, PATE2, PATE3, PATE4, PCSK7, PDGFD, PGR, PHLDB1, PIH1D2, PKNOX2, PLET1, POGLUT3, POU2AF1, POU2AF2, POU2AF3, POU2F3, PPP2R1B, PRDM10, PTS, PUS3, RAB39A, RBM7, RDX, REXO2, RNF214, RNF26, ROBO3, ROBO4, RPS25, RPUSD4, SC5D, SCN2B, SCN3B, SCN4B, SDHD, SIAE, SIDT2, SIK2, SIK3, SIRAL1, SLC35F2, SLC37A2, SLC37A4, SLN, SMIM35, SNX19, SORL1, SPA17, SPATA19, SRPRA, ST14, ST3GAL4, STT3A, TAGLN, TBCEL, TBCEL-TECTA, TECTA, TEX12, THY1, THYN1, TIMM8B, TIRAP, TLCD5, TMEM123, TMEM218, TMEM225, TMEM25, TMEM45B, TMPRSS13, TMPRSS4, TMPRSS5, TP53AIP1, TRAPPC4, TREH, TRIM29, TRPC6, TTC12, TTC36, UBASH3B, UBE4A, UPK2, USP2, USP28, VPS11, VPS26B, VSIG10L2, VSIG2, VWA5A, YAP1, ZBTB16, ZBTB44, ZC3H12C, ZNF202, ZPR1, ZW10
